Paper: PMC9197216
Source: Rummagene, which extracts columns of genes from supplementary tables. Genes are given as human symbols even where the study used another organism, and not in the table's order.

Column: Table1.xlsx-Supp_Table_S3-Supplemental_Table_S3_The_statistics_of_gene_correlation_between_EdgeSeq_PIP_and_RNAseq; Table1.xlsx-Supp_Table_S8-Supplemental_Table_S8_Differentially_expressed_genes_between_samples_with_high_low_immune_percentage
Caption: Click here for additional data file
Genes (1287): FCRLA, IRF2, DLAT, CD244, DAPL1, ANPEP, PBK, TNFSF9, CD40, MSR1, TBK1, BEX1, MAP4K1, KCNA1, C3, CCNE2, CLSPN, A2M, IL2RB, TNFSF8, ZYX, SPANXN5, AXIN1, CXCL13, TGFB2, HELLS, ETS1, PRAME, HMOX1, CD33, CDC25C, ASCL1, C1QB, IL22, CCR1, MYH9, AGER, JAKMIP3, XAGE5, ARG2, IL20, RAD54L, TREM1, PGF, RPS19, TNFRSF10D, RMI2, CDT1, MAGEA12, HK1, C1QA, NTN3, CLEC4A, GINS4, STAT5A, SV2A, PYGL, EWSR1, SLAMF8, IL1R1, TNFSF15, MUC1, DDX5, IKZF2, HMX2, MPPED1, MERTK, POC1A, NMRAL1, CAV1, CKLF, CD2, VEGFC, ICOS, PFKFB3, CD180, FOXJ1, ELL3, LCN2, MSH5, PTGER3, FANCI, TNFRSF14, IRAK3, NRP1, UBE2C, CGREF1, BID, KIT, ARG1, MS4A4A, IKZF3, AICDA, IRF8, NFATC1, CSF3R, CLEC9A, HRAS, TOP2A, IFI6, KIR3DL2, BRCA1, LMNB1, TGFBR1, PRR11, BCL2L1, ATG7, BAX, ANKRD30A, SYT17, CD7, KIF5C, C5, JAK1, IFNLR1, CCNA2, SIGIRR, EXO1, CSF2, IKZF1, IL13, FCAR, ABCB11, CD74, FLVCR1, CENPI, CSF2RB, BMI1, ARHGEF26, BMP7, GZMH, CD1A, ADAM17, IL12A, CXCR3, FGD6, BMP6, SLC35B1, S100B, MST1R, CDCA2, PLK1, TNFRSF25, WNT5A, DIAPH3, SKA1, CD163, PSEN1, CLCA2, CDK6, SAMD12, DLGAP5, TGFBI, ATG16L1, IL17RA, TIMP1, CCR7, PDLIM3, PTGS1, MAP3K1, ASF1B, SOD1, APAF1, KRT18, CD59, CSF1, NOTCH3, KIF14, CD47, POU2AF1, TRAF6, PCNA, MS4A1, TAGLN, CSF3, EBI3, CD3G, IL17F, CEACAM8, CHRM2, PTPN11, CCL11, IL15RA, PIK3CA, SDHA, IRS1, PDGFRB, RRAS2, TNFRSF10C, PSEN2, DCN, MXD3, S100A9, ACTG2, BTK, OPTN, PDK2, CASP8, CCR8, KIR3DL1, TAGLN3, CCR2, PVR, CCL13, DOCK9, ABCB1, CD209, CTLA4, HMMR, PSRC1, SERPINE1, KRT5, IFIT3, IFNAR2, IKBKG, TGFBR2, NFKBIA, EMX2, COCH, GBP5, MECOM, IFITM2, IL11, GGT7, DSC3, BATF, CDC7, TNFAIP3, CXCL10, CA4, PRKCE, ESPL1, ETV4, KRT6A, KCNK5, CLEC12A, NCR3LG1, CCR9, ERBB2, MNDA, CALML3, RBX1, ICAM4, STOX2, IFITM1, LYN, ICAM1, IQGAP3, CCT5, HDC, IL33, OIP5, CEACAM1, CD37, VSNL1, TLR2, TLR3, CLEC6A, IL19, MYD88, HJURP, IL3, TFRC, FEN1, MME, IFIT5, HEXIM2, PTEN, KLRD1, MSH2, CHDH, HLF, MRAP2, CCL7, MICA, CD79A, ITGA1, NUDT1, TLR9, SPP1, KIF18B, KIR2DL4, FLI1, ID4, CCL16, CD55, CD68, KLRG1, CXCL9, ARHGAP11A, CASP4, LIMA1, THAP11, PAGE1, IL4, CMA1, POLQ, SPC24, IL13RA2, IL33R, PKP1, WNK2, ANAPC1, TROAP, REPS1, IGFBP3, CCR3, CD1E, TNFSF4, CD247, IFI44L, ZNF14, TPX2, IL26, DSE, ANLN, TNFSF12, BST2, AURKA, TLR5, TAP2, SPINK5, TAPBP, TNFRSF4, E2F2, DMBT1, IL1A, ITGB7, HSPA1A, KRT13, HMGCS2, RHOG, TBX21, TRIM21, HCAR2, STAT2, OAZ1, CD34, ATXN1, CD84, MYH10, OAS2, TAL1, MTNAP1, RNF4, NOTCH1, TRAT1, NOS3, TNFSF13, LST1, CD99, MCM10, CD3E, GPR18, IL12B, SHCBP1, SMPD3, FABP4, TLR4, CCL22, SPN, IL27, CD1C, IL21R, TNFRSF17, LTB4R, ITGA4, SALL2, MS4A2, IDH2, ADRB2, IL7, CAMP, MKI67, PDGFC, KDR, PML, RACGAP1, IFNL3, CCL15, SNAI2, IL20RB, SIGLEC5, TLR10, IL18R1, IL1B, SERINC2, IGF2R, CRTAM, NFKB1, XAGE2, ALOX15B, CCR4, TUBB, EGR1, CD4, FICD, FLT3, TYK2, PTGER1, PPARG, PFKFB4, SYK, MX1, BLNK, TLR7, PPM1E, RPL38, IFNGR1, ITGB3, KIR3DL3, GTSE1, LAIR2, CREBBP, CDCA3, LAMP3, NCR3, CCL26, FUT4, MLF1, FRYL, IL32, TXLNA, LRBA, CDCA8, HSD11B1, SNAI1, RIC8A, LGALS9, SCAMP5, CD8B, CXCR5, LTB, MYC, MAPK3, EME1, DLX6, IFNL1, CDK1, IL23A, CD27, SKAP2, SYT4, KIFC1, DUSP4, PDHX, RDM1, IRF5, LGALS3, XCL1, IRAK2, LTBP1, TTK, RIGI, SLC2A1, EPSTI1, MTDH, NEIL3, CSF1R, IL7R, PDCD1, IL1RAP, CCL8, APP, LOXL1, HCAR1, CRP, UBE3A, IL17D, GCK, TNFRSF18, CTBP1, BLK, IKZF4, SMAD7, LCP1, RND2, STAT3, DNAH14, RORC, SAMHD1, TICAM1, IL25, CNTLN, NCK1, GZMK, CDC45, SOCS5, EOMES, TNFRSF19, BNC1, AXIN2, SLFN11, GADD45GIP1, RGS20, CASP1, TNFSF14, FADD, SMAD2, ITPKC, LAPTM5, LTA, IFIT2, CDK4, MIF, CD160, UNC5D, ULBP1, TRIM29, IL1RN, ADORA2A, BORA, NDC80, SKA3, EGR3, LAMP1, FASLG, ZAP70, CASP10, ESCO2, CXCL6, SAMD9, NOD1, NCF1, PSMB5, CSK, VWDE, SEMA4D, REL, CCL20, LRP1, SLAMF1, FLT1, NKX2-1, JAK3, CCR6, MGA, IL5RA, SERPINB5, CCNB2, CDH1, MND1, CPE, DBF4, TP53, ITGAE, CXCL14, HNF1A, FZD3, CD3D, ABHD1, HEYL, CDC20, LGSN, BATF2, TNFRSF10B, NFATC3, STAT5B, NCR1, CASP5, ABCC2, ORC1, STAT1, KIF20A, CCDC138, NOD2, MPO, IGF1R, DPYSL4, CD69, ITGA6, ZNF205, CCND1, CIITA, CCL27, IL6R, CD226, NCAPG, CREB5, PSMB6, ZEB1, RNF149, TEX14, CD22, VAV1, IFNAR1, FYN, AURKB, FCER2, ATG5, FAM111B, PSMB10, PKLR, HAVCR2, L1CAM, FCGR2B, ENG, PDK4, IL5, C3AR1, CD8A, IFIH1, MAP3K7, PAGE4, MOB3A, ERBB3, WNT7B, SERPINA1, CENPA, MAPK14, NUSAP1, ITGB4, TESC, PBX1, DPP4, CTSS, MAGEC2, CCL4, IL10RA, ACTR3B, CRMP1, TGIF2, MAP2K4, NGFR, TNFRSF1A, AIF1, CXCR6, DGAT2, CD83, PTGS2, CKAP2, ASPM, HERC6, CYLD, SERPINB2, CD58, SPC25, IL22RA1, CD1B, EFNB3, SPIB, DONSON, LILRB2, ADORA2B, PRF1, PLA2G7, AHR, VCAM1, CYBB, SELL, BTLA, MYBL2, MICB, NT5E, IBSP, MR1, GPI, BEX2, PIF1, RUNX3, SELE, TLR6, ITGA3, MARCO, IL15, OCLN, CD80, LAG3, SLC27A2, SRGN, ATF1, ADA, CHIT1, CHMP4B, MAP2K7, PHF10, ITK, PODXL2, EPCAM, FOXO1, IL17RB, ISG20, GLIPR1, EMP1, IL2RG, CEBPB, IRGM, MELK, CDKN1B, NTRK2, UPK2, NLRP3, SLC31A2, NCAPG2, RFC4, SMAD3, PIK3CD, SPTLC3, YWHAZ, KIR2DL3, ICAM2, C1orf56, HMGB1, LMNA, IFI35, MAB21L2, LGALS1, MAP2K6, HORMAD2, SACK1B, RUNX1, GZMB, RRM2, FGFR3, SUZ12, CXCL11, IMPG2, IDH1, ECT2, CD52, S100A8, ADCY1, TNFSF18, MAPKAPK2, ICOSLG, OLR1, GTF3C1, DST, TCF19, ARHGDIB, ZNF74, DCLRE1A, CCL14, IL18BP, FANCD2, GPR19, SLAMF6, FANCA, TICAM2, IFIT1, TRAF3, FOXRED2, CENPF, FBLN1, KIF2C, PDLIM1, USP9Y, CD79B, RAD51, EP300, WDR76, SH2D1A, TWIST2, CD14, WDHD1, LILRB1, RPSA, NDC1, CCL2, KRT34, CENPL, TACC3, PTPRC, EBF4, DNMT1, GDF15, AUNIP, ATOH1, IL34, ITLN2, CCL3, CTSG, CORO1A, MAF, CD5, IL13RA1, GZMA, GUSB, NLRC5, TCF7, PLAU, SP100, GATA2, MMP9, CYP27A1, IDO2, TNFRSF1B, PDK3, LIF, EPHX3, CCL28, TSG101, AS3MT, CD1D, CCL1, TRAP1, PDHB, TK1, RAD51AP1, SMPDL3B, DEFB1, MCM7, SLC25A3, AKT3, CLEC4C, CD96, HPN, LAT, DAPK2, LY9, TRIM59, TNFRSF13B, STK32A, C11orf71, CTRC, HPDL, ID3, ABL2, GZMM, E2F7, ALOX5, PPARD, CTSH, CXCL1, CXCL12, KRT16, MAPK11, ITGA5, REV3L, NUP107, MMP11, FOS, SOX9, PLK4, EIF2AK2, CDKN1A, MAGEA1, PSMB8, FOXM1, MLANA, CCNB1, PDP1, MYOCD, FAS, CXCL5, CDKN2A, PF4, CEACAM6, RIPK2, GRAP2, PTPN6, COL1A2, ZWILCH, ABCC6, TPSAB1, RRAD, PSMD7, KIF4A, PLAUR, EGFR, XAF1, IL2RA, IRF9, NFATC4, CEP250, MAD2L1, MEF2C, CX3CR1, SPI1, HMBS, TACSTD2, HSP90B1, AKT1, KRT7, CEP55, CCL21, FOXA1, SCG3, MYH11, SLC11A1, CCL5, SPOP, RAG1, MAGEA10, EEF2, CD38, PATZ1, CD72, PKMYT1, ATM, MAPK8, CREB1, IFITM3, GNLY, SPIN4, STAT4, EFNA4, CDC6, KHDRBS2, CD276, TNFRSF9, IGSF6, LIPE, DHX40, CD5L, CRISPLD1, IL36R, HES1, IL4R, ENO1, SELPLG, RBM24, HGF, AXL, EIF2A, MSH4, IL11RA, KDM5B, G6PD, CLEC5A, CCL17, FOXG1, TNFRSF21, ITGAM, IL10, BCL10, CENPW, MYOF, PAGE5, CD200, XAGE3, DEPDC1, PIK3CG, BCL2L11, CD70, TXNIP, FLT3LG, EZH2, XCR1, FCER1G, THBS1, ETS2, ROR2, PTPRCAP, PRC1, B3GAT1, CCR5, PTGER4, HNF1B, FMO5, CTNNB1, RRM1, TMPO, ABCF1, CDKN3, TAGAP, NEFL, IL22RA2, TNFSF11, PTGDR2, CLDN3, CCNF, IL17A, STAT6, SSX1, AADAT, KLRF1, CDH15, KRT8, KSR2, ELK1, MYO1B, NPM1, LILRA4, SP110, KLRB1, CD28, NKG7, HIF1A, ANXA1, TCL1A, NFKB2, IRF4, BUB1, TNFRSF8, KRTCAP3, TLR1, TIGIT, PTK7, SERPINB7, CARD11, KLHDC9, PPBP, CCL18, PRKCD, BRCA2, TYMS, DGKA, MYO5C, SPINK1, FXYD5, BCL6, MSH6, TAB1, SVIL, IL10RB, IL6, IFNL2, TNFRSF11B, MMP2, LCK, LTK, CLEC2B, PPIA, STIL, VEGFA, HK2, CDH5, FUT5, NCAM1, CCL25, CCR10, TNFSF13B, GAD1, CES1, TIRAP, THBD, CHST10, IL18, UHRF1, GPRIN1, SIT1, MSH3, KHK, PDK1, FOXP1, CHRM3, ZIC5, IFI16, OAS3, ATF2, CENPH, CXCR1, IL12RB2, LAMC3, ICAM3, IFI27, CD274, CCL23, ISG15, MTOR, PRG2, ITGB2, MRC1, RELB, ARMCX6, KLRK1, FCRL2, MAP4, S100A12, TWIST1, MADCAM1, CMKLR1, UPK3A, IL6ST, VTCN1, APOE, IHH, ABCG2, RPS6, DUSP6, KPNA2, PDCD1LG2, VWF, ETV1, CR1, IRF7, CXCR2, MAP2K2, EGR2, ASRGL1, TNFRSF11A, SOCS3, IL9R, IL12RB1, RB1, KREMEN1, CCL19, CXCL3, LRG1, CTAG2, CDC25A, LY96, TCF12, KIR2DS4, CD48, INSM1, CD63, IDO1, ORC6, NCAPH, CASP3, TFF1, ITGAL, PAX5, PTPN7, CHGA, IL2, M6PR, PECAM1, CD19, IL20RA, TNFSF10, PRR15L, PLEKHG6, CXCL16, IL23R, RTN1, IL17B, CCND3, TNFRSF13C, SPDL1, ID2, BRMS1L, ZBTB46, PNOC, FAM161A, HES5, CSF2RA, CXCL2, ASF1A, ESYT2, JAK2, TDO2, ITGA2, COL1A1, TLR8, NRL, SUSD3, BRIP1, UBE2T, PYCARD, CCL24, ARHGAP11B, NOX1, ENTPD1, F13A1, CLEC7A, IFNG, FEZ1, BUB1B, TNFRSF10A, ABL1, TEK, PLA2G6, TMBIM1, IL1R2, MAPK1, APC2, DLD, IKBKB, ATG12, PSMB7, IRF3, NPR3, CCRL2, CPA3, IRF1, MT2A, CHUK, CXCR4, SH2D1B, TRIP13, TRIM22, NUF2, MAGEC1, IL3RA, ITGB1, FN1, MAP2K1, CBLB, MTFR2, POLR2A, FPR2, OSM, MMP12, MAGEA4, KRT19, CEACAM5, POU2F2, TGFB1, ITGAX, LYZ, NEK2, FAM222A, SLAMF7, KCNH2, FOLH1, GABRA5, KIF15, RELA, CD53, ACP6, ADD2, THY1, PMCH, HEY2, TP63, NOS2, PYCR1, HEY1, CR2, MCM2, IL24, NUCLEOLIN, SKP2, CKAP2L, ANP32B, FAP, TNFRSF12A, FPR1, TRABD2A, IL21, EEF1G, HORMAD1, PSMB9, TCL1B, CD44, PRDM1, DTL, UBA6, SOCS1, HHLA2, RNFT2, IRAK1, KRT17, IFNB1, EHD2, CNNM1, F2RL1, GLB1L2, TRAF2, CENPE, RNASEH2A, IL16, TNF, TREM2, ERCC6L, CD40LG, SPANXN3, ST6GAL1, LOXL2, MAP3K5, CCNE1, MCM6, LYVE1, TYROBP, SOX2, TNFAIP8, GBP1, BCL2, PKM, PRDM6, SYCP1, ALCAM, GATA3, RPS7, TAP1, CDCA5, DSG3, COL3A1, KIR2DL1, CD86, MAGEB2, CD24, CD6, RAC1, EYS, FOXP3, TOLLIP, PTGER2, CX3CL1, KLF2, BIRC5, LY86, PMEL, PDHA1

Column: Table1.xlsx-Supp_Table_S4-Supplemental_Table_S4_The_statistics_of_gene_correlation_between_EdgeSeq_PIP_and_NanoString
Caption: Click here for additional data file
Genes (457): IFITM2, SLC11A1, CD3D, CENPF, MAP3K7, CD6, IL1B, CCL19, NGFR, IFIT2, FOXP3, RELA, RRM2, HES1, CASP1, HLA-DMB, EOMES, MKI67, CCR4, KLRD1, ZEB1, GNLY, TNFSF10, LAG3, IRF2, HLA-DQA1, MAGEA4, STAT4, TFRC, HLA-DPB1, MYD88, HLA-DRA, STING1, TLR2, CDH1, SPP1, FASLG, KIT, EGFR, SIGLEC5, BRIP1, TLR8, TLR7, CSF1R, POLR2A, IL15, EIF2AK2, TNFRSF10D, ITGB2, MAGEB2, HLA-F, STAT1, MMP9, MTOR, S100A9, FYN, STAT3, TNFAIP3, LCK, IHH, KIR3DL2, CCL2, MARCO, CD3E, BCL2L1, NFKB1, HLA-DPA1, HLA-B, ISG15, TNFRSF25, SOX2, CSF3R, TNFRSF18, MICA, HRAS, ITGB3, ITGA2, CCL14, IFNG, LY96, IFIT3, GZMM, CD27, TRIM21, TYMS, IL7R, IL10, CCNE1, CXCR4, SELL, ICAM1, CD7, BIRC5, IFIT1, FADD, HLA-DRB1, HMGB1, BAX, MS4A4A, SLAMF7, IFI35, CXCL5, CSF3, JAK2, CCND3, TAP1, CD2, TLR9, CEP55, LTBP1, CDK6, IL11RA, CYBB, CD5, CD96, NT5E, OAS3, TLR1, SDHA, NFKB2, SERPINA1, IFI16, HLA-C, MICB, CTNNB1, MRC1, NCR1, IL18, TNFSF9, ATM, CXCL8, TWIST2, CTLA4, NOTCH1, PNOC, CD40, CDC20, KIR2DL3, TNFRSF8, FCAR, ITGAL, THY1, LGALS9, SERPINB5, IRF9, GUSB, S100A8, MSH2, CCL20, CD47, OAS1, CD274, ERBB2, SOCS1, TNFSF13, CCL8, ITGA6, TAP2, CXCL6, MS4A1, GZMB, PIK3CA, AXL, IKBKG, THBD, SYK, HLA-DOA, IL2RB, IL33, CD4, CCL21, GZMH, MELK, ICOSLG, IL32, TGFB2, PTGER4, CD70, TNFSF13B, MAGEC1, IDO1, CD68, HLA-A, BTLA, RORC, HAVCR2, BRCA1, CCL7, JAK3, TNFSF18, CD3G, VEGFA, VSIR, ITGAX, FANCA, BLK, TNFRSF4, TGFB1, G6PD, CD1C, TNFRSF10C, TNFRSF11B, PTEN, CDH5, IL2, PTPN11, CPA3, KIF2C, CTSS, GZMA, CHUK, JAK1, CD209, CXCL14, MAGEA1, MAGEC2, NFKBIA, NCAM1, IRF4, HLA-DOB, LY9, HIF1A, IRF8, PRF1, IGF2R, IKBKB, IL17A, ROR2, LIF, NECTIN2, CXCL10, CD69, CSF2, VTCN1, CD244, CDKN1A, CX3CR1, ICAM2, WNT5A, IL34, OAZ1, TNFSF4, PDCD1, RIPK2, HNF1A, TNFRSF10B, AKT1, SLC2A1, ZAP70, IL18R1, THBS1, MAP3K5, CD84, GZMK, HERC6, IL4, ITGA1, ID4, PIK3CG, CD14, NLRC5, BCL2, CX3CL1, HK1, EGR1, UBE2T, IL1RN, PPARG, EZH2, CD19, TNFRSF9, FAS, KDR, CASP3, FPR1, FAP, IFIH1, BRCA2, IFNGR1, EXO1, IRF5, DNMT1, PECAM1, RUNX3, ABCF1, NOS2, CXCL11, CD247, TNFSF12, TBX21, VCAM1, LOXL2, DPP4, CCND1, IL1A, VEGFC, PSMB5, NKG7, TAPBP, IL11, WDR76, CD79A, PIK3CD, TRAT1, CD79B, CLEC5A, CD38, NOD2, LTB, FCRL2, CD276, LYZ, IL2RG, PTGS2, CD74, CXCR2, FLT1, CSF1, TIGIT, CD8A, CCL13, HK2, HLA-DMA, SH2D1A, CD8B, PTPRC, EPCAM, TGFBR1, ICAM3, CD48, HLA-E, MLANA, TICAM1, SPIB, IL10RA, CXCL3, MSH6, TNFRSF1A, TNFSF8, CXCR3, CDC25C, CLEC7A, ARG1, FUT4, CD86, TLR4, NLRP3, TNFRSF14, BID, PKM, HLA-DQA2, ITGAE, PDGFRB, TLR3, OAS2, IL2RA, CCL22, RELB, C1QA, PDK1, HELLS, IRF1, A2M, TWIST1, OLR1, ICOS, HSD11B1, CCNB1, TNFRSF11A, ITGAM, MX1, MYC, CXCL9, LILRB2, IL1R2, TNF, KLRK1, PSMB9, IL12RB2, HDC, ENO1, CXCR6, SNAI1, CASP8, IFITM1, ARG2, KIR3DL1, CSF2RB, PSMB10, TLR5, HEY1, APOE, IRF7, ADORA2A, UBE2C, STAT2, WNT7B, CD58, CXCL1, F2RL1, SAMD9, IFNAR1, CMKLR1, CCL18, IRF3, CD44, TREM1, SELE, HLA-DQB1, CD28, PFKFB3, IFI6, ENTPD1, CXCL13, CCL4, S100A12, CXCL16, KLRB1, PF4, IFI27, IL24, RAD51, CEBPB, CD40LG, CXCL2, PDCD1LG2, TDO2, CDKN2A, C1QB, CD163, IL21R, PSMB8, CCL5, IL6, AXIN1, TNFRSF1B, ANLN, CD80, C5, CXCL12, TNFRSF17, CCR2, TREM2, RB1, FCGR2B, IL22RA1, TP53, IL16, ITGA4, CCR5, GBP1, MAGEA12, TCL1A, PVR, MS4A2, IL6R, TGFBR2

Column: Table1.xlsx-Supp_Table_S5-Unnamed_2
Caption: Click here for additional data file
Genes (25): NKG7, CCL17, CD19, IL10, IDO1, CXCL9, PDCD1, MKI67, CCL2, CD28, IL4, IFNG, NOS3, MPO, NOS2, CSF2, CXCL8, COL1A1, FOXP3, VEGFA, CA9, FN1, TBX21, TNF, SNAI1

Column: Table1.xlsx-Supp_Table_S5-Unnamed_3
Caption: Click here for additional data file
Genes (27): TNF, CXCL1, ARG1, GZMA, CD160, SNAI2, ITK, CCL22, MMP9, IL5, CD40, COL1A2, IL2, COL1A1, IFNB1, ESCO2, VEGFB, CSF3, ELANE, KDR, CD274, CXCL10, MS4A1, MRC1, TGFB1, CCL7, CTLA4

Column: Table1.xlsx-Supp_Table_S5-Unnamed_4
Caption: Click here for additional data file
Genes (26): VEGFC, CXCL2, IL10, FLT1, GZMB, IL1B, IFNA2, CD244, IL13, CXCL12, CCL8, PRTN3, CXCL11, CD3D, MMP2, TWIST1, CTLA4, COL5A1, CD40LG, TNFRSF4, COL1A2, TGFB2, CETN3, CCL1, TNFRSF13C, MSR1

Column: Table1.xlsx-Supp_Table_S5-Unnamed_5
Caption: Click here for additional data file
Genes (28): ACTA2, MMP1, CR2, CD3E, IL21, TGFB3, B2M, CYBB, CXCL5, TWIST2, CCL26, VCAM1, CDK2, CD163, PRF1, CTSG, XCL1, CCL3, PDGFC, CX3CL1, ICOS, TNFRSF18, COL4A1, NCR1, LAG3, CCL28, SOCS3, IL10

Column: Table1.xlsx-Supp_Table_S5-Unnamed_6
Caption: Click here for additional data file
Genes (28): PDCD1LG2, CCR2, CSF1R, TNFRSF9, MMP3, PTGS2, TAP1, CXCR1, CD3G, CCR8, GZMK, ZEB1, CCND1, CXCL8, TBX21, KLRC2, IL22, IL6, FGF2, COL3A1, CMKLR1, CCR4, CCL3, TNFSF10, CCL11, VWF, GATA3, TNFRSF17

Column: Table1.xlsx-Supp_Table_S5-Unnamed_7
Caption: Click here for additional data file
Genes (26): XCR1, MIF, BTLA, IL21, STAT4, ZAP70, CCL4, VTN, IL4I1, CXCL8, CDH5, IKZF4, MMP12, TAP2, KITLG, CXCR2, CCR8, CCR4, NCOR2, IRF5, CD27, CCNE1, ZEB2, FAP, KLRK1, TNFRSF13B

Column: Table1.xlsx-Supp_Table_S5-Unnamed_8
Caption: Click here for additional data file
Genes (24): CXCL5, MMRN1, CD22, AURKA, LGALS7, IL12A, CSF1R, IL6, MMP7, FCGR3B, FLT1, CX3CR1, GNLY, CCR10, HAVCR2, CDH2, CD226, IL12RB2, IKZF2, SIGLEC1, CD80, CXCR1, LRP1, TAPBP

Column: Table1.xlsx-Supp_Table_S5-Unnamed_9
Caption: Click here for additional data file
Genes (18): CD79A, CSF1R, CD68, TIGIT, CXCR2, ENG, FASLG, CD86, PGF, MMP11, GZMH, CD248, AURKB, IL12B, CSF1, CCL5, LGALS9, CD177

Column: Table1.xlsx-Supp_Table_S5-Unnamed_10
Caption: Click here for additional data file
Genes (18): CD28, FFAR2, CSF2RA, PLOD2, CD40LG, CXCR3, CD79B, LAMA3, E2F1, COL6A1, TBX21, CIITA, CLEC14A, IL23A, CCR3, VSIR, CXCL5, GNLY

Column: Table1.xlsx-Supp_Table_S5-Unnamed_11
Caption: Click here for additional data file
Genes (14): BLK, CD83, EOMES, MMRN2, IFNG, VSIR, ADAMTS4, LAMB3, COL6A2, MYBL2, KDR, CSF3R, PGLYRP1, CD5

Column: Table1.xlsx-Supp_Table_S5-Unnamed_12
Caption: Click here for additional data file
Genes (11): LAMC2, BUB1, ANGPT1, TNFSF4, TRAT1, KIR2DL4, ADAMTS5, CD8A, COL6A3, FCRL5, CXCR4

Column: Table1.xlsx-Supp_Table_S5-Unnamed_13
Caption: Click here for additional data file
Genes (10): ANGPT2, LOX, IL6R, ICOSLG, CXCL12, PLK1, TNC, EOMES, PAX5, CD8B

Column: Table1.xlsx-Supp_Table_S5-Unnamed_14
Caption: Click here for additional data file
Genes (8): FBLN1, TEK, GZMB, CXCR2, CCNB1, STAP1, TNFSF9, ELN

Column: Table1.xlsx-Supp_Table_S5-Unnamed_15
Caption: Click here for additional data file
Genes (7): VWF, LUM, MCM2, CCL15, FGFBP2, COL5A1, CD70

Column: Table1.xlsx-Supp_Table_S5-Unnamed_16
Caption: Click here for additional data file
Genes (6): CDH5, COL11A1, KLRF1, MFAP5, MCM6, CSF1

Column: Table1.xlsx-Supp_Table_S6-Unnamed_1
Caption: Click here for additional data file
Genes (5): CD3G, CXCL9, TIGIT, CD274, IFNG

Column: Table1.xlsx-Supp_Table_S6-Unnamed_2
Caption: Click here for additional data file
Genes (6): CD27, CCL5, CD8A, CXCL9, CD3E, TBX21

Column: Table1.xlsx-Supp_Table_S6-Unnamed_4
Caption: Click here for additional data file
Genes (5): CD80, CD8B, THEMIS, PDCD1LG2, STAT1

Column: Table1.xlsx-Supp_Table_S7-Supplemental_Table_S7_Differentially_expressed_genes_between_samples_with_high_low_tumor_percentage
Caption: Click here for additional data file
Genes (1290): DONSON, AGER, TCL1B, PTGER2, TGFB1, CEACAM1, FUT5, IL20RA, MCM6, BIRC5, SOCS1, CDT1, CEACAM6, PYCARD, IQGAP3, SIGLEC5, IDO2, ARMCX6, MSH2, GINS4, NCAPG, GTSE1, SERPINE1, PSMB9, FCGR2B, CTSG, IHH, CD69, SYK, NDC80, TNFRSF21, CDCA3, ATXN1, EPSTI1, PVR, DGKA, FLT1, EGR3, CCL11, NTRK2, KLRD1, MMP11, UBE2C, TNFRSF10A, PDK4, C11orf71, CDC20, CCDC138, CENPA, POC1A, NFATC4, PDK2, CLEC12A, MAP3K7, PDHX, PSEN2, PTGS1, IKBKG, DOCK9, KRTCAP3, ATG16L1, CCR9, REV3L, CD209, BRCA2, SH2D1B, CCNF, RAG1, SLC27A2, IL2RB, CD79A, BID, ROR2, RDM1, MS4A2, ETV1, VEGFA, IFIT3, MRC1, IFITM3, CCL17, ETS2, RRAD, CD5, NOX1, PYCR1, IFITM1, CXCR6, ADD2, NFKBIA, ISG15, SLC11A1, MAPK1, PFKFB3, KIR2DL1, WNT7B, CCR7, PKLR, PAGE4, CD276, ANPEP, GLIPR1, CEP55, LTB4R, IL24, KRT34, LRBA, BCL6, BNC1, TP53, EMX2, MCM2, PDCD1, MGA, PSMB6, ICAM3, HERC6, RFC4, SLC35B1, MYH9, PBK, CDCA8, IRAK2, PKP1, PKM, CD59, UPK2, CD68, CDC6, RPL38, KIR3DL3, SKA3, CXCL6, IL2, MAF, ARG2, NUCLEOLIN, CD1D, AKT3, CCR6, ABCG2, FOS, SHCBP1, PSEN1, FAP, DPYSL4, CCL25, NEK2, IL33, IRF3, CLEC7A, FYN, SEMA4D, IGF1R, ADORA2A, NCAM1, ATF2, CD226, PRKCD, IL21, MMP9, SERPINB5, MAP2K4, FOXRED2, TNFRSF13B, IFNL3, CENPE, RBX1, CD37, MST1R, CD160, ACP6, SIGIRR, BRCA1, CD99, RACGAP1, CEACAM5, DCN, CCL18, CSK, IFNL2, FANCI, CD40LG, MSR1, IL11RA, DSG3, SYT4, EPHX3, GZMH, CCR8, ATG12, CCR1, GABRA5, CX3CL1, KRT17, SMPD3, MAGEA4, JAK1, TIMP1, RIC8A, KRT8, LRG1, ITPKC, IL15RA, MRAP2, LGSN, SKP2, MYD88, PIK3CD, ZYX, FCRLA, EIF2A, HMX2, UBE2T, GPR18, IL12RB1, ORC1, IRS1, CTAG2, TNFSF12, LY9, ENG, ADRB2, ABCC6, RND2, CCL8, IL2RG, CASP5, SH2D1A, MEF2C, IL6ST, SPN, CDK1, CXCL14, HHLA2, CDC7, DSE, FCER1G, FLT3LG, IL12A, ATF1, SPIN4, CXCR2, TOP2A, CCR4, CCL27, PDGFC, IL1R2, PTPRCAP, KDM5B, TNFRSF11B, CHIT1, ABCB1, PRAME, IL12B, ITGAL, UHRF1, HIF1A, TMBIM1, CD5L, CCL2, ALOX5, HRAS, IFIT5, TCF19, TOLLIP, LCN2, CHMP4B, FEN1, KRT18, NPM1, CPA3, EEF1G, ISG20, PDHB, PNOC, CXCR5, TACC3, CCL4, CXCL9, CCL13, TMPO, CCNE1, FZD3, MSH3, TAB1, CCNB2, CD244, PECAM1, S100A12, GAD1, DCLRE1A, CSF2, IFNLR1, TAPBP, SLC31A2, ETV4, TRIM21, LYN, RRAS2, L1CAM, CR1, HK1, MAGEB2, CSF2RB, STIL, CD1B, FCRL2, SCAMP5, TNFAIP8, CD1E, NCR1, DUSP6, CXCL11, CCL20, AUNIP, CCL26, CD53, ABL1, KRT6A, C3, BEX1, LTK, ADA, PDK3, PDK1, CD22, CLEC5A, LAT, VSNL1, EPCAM, MAPK3, KRT5, TRIM59, RBM24, LTBP1, TYK2, PIF1, SERPINB7, UBA6, CSF3R, MTFR2, IL27, MR1, LOXL1, IL20, CCR10, MYH11, HCAR2, PRR15L, EME1, CCL1, VWF, IFIT2, CD55, NTN3, CENPI, ZNF14, ICAM1, DLGAP5, TLR7, AADAT, MAP3K1, FEZ1, CMA1, CRISPLD1, SRGN, CDH15, PTGER1, CASP1, IL21R, IL22RA2, OAS3, TNFRSF18, TNFRSF13C, IL17RA, MAPK8, MAP2K2, IL18, INSM1, GRAP2, EGR2, EFNA4, NPR3, GGT7, GUSB, BEX2, ABCB11, RTN1, TSG101, KIF15, AXIN2, CDCA5, NCAPG2, LAG3, IKZF3, EFNB3, BMP6, FPR1, CX3CR1, PAGE5, RAD51, DIAPH3, TNFRSF10C, PRR11, LMNA, TNFSF11, KLF2, MXD3, KIR2DL4, ITGAE, KRT13, CD247, LGALS9, PLAU, CCL16, TNFSF13, CD6, TROAP, STAT3, SPP1, ZAP70, OLR1, LIPE, KIF14, FAM161A, MYOF, LYVE1, ASF1A, VAV1, MPO, XAGE5, IL12RB2, S100A8, KIF18B, CD14, IGFBP3, ALOX15B, XAF1, PCNA, MUC1, BAX, KPNA2, CCRL2, ID4, IL16, ST6GAL1, TNFSF15, IL13, IRAK3, MCM7, IFNAR1, ACTR3B, TLR10, SPINK5, HNF1B, MND1, SPOP, KHK, JAML, BUB1, CHST10, CEACAM8, ABCF1, CCNB1, TYROBP, PTPN7, CSF1, CCL3, KCNH2, CD44, TEX14, NCF1, F2RL1, DEPDC1, MTDH, TREM1, TFF1, NOS3, CDKN2A, GATA2, CDC25C, TPSAB1, CD8A, LRP1, TNFAIP3, CREB1, CSF3, CD80, LTA, IL1R1, ICAM4, IKZF1, PPM1E, BTK, TCF12, IL36R, DNMT1, SLAMF6, OPTN, MELK, IDO1, CD63, SMAD3, LGALS1, CTNNB1, BMP7, SAMD9, OIP5, CCNE2, FOXA1, SUSD3, C1QA, THBD, CD7, CCR5, REPS1, ELK1, CKAP2, AICDA, IRF2, ITGAM, TPX2, PF4, ITGA4, MSH4, IL10RA, DSC3, IRF4, DUSP4, BRMS1L, STAT1, MAD2L1, CD96, FCAR, SKA1, IL10, CD274, SALL2, SP110, GNLY, CXCL5, IL22, IL33R, DLD, BATF, CD8B, MYOCD, IL5, HES5, AIF1, MAP2K1, ITGA5, ESPL1, XCR1, HNF1A, PLA2G7, ANLN, ELL3, APAF1, CHRM3, IL20RB, OCLN, TRAT1, CD28, EOMES, PIK3CA, GTF3C1, NCK1, ANP32B, ATOH1, SMAD7, BUB1B, TICAM2, PHF10, PODXL2, IBSP, KRT16, TLR8, HORMAD2, RAC1, ZEB1, PSMB7, CIITA, TRIM22, IL6, GPRIN1, DDX5, ANXA1, FRYL, SOCS3, NMRAL1, NOS2, ATG5, WNT5A, CRTAM, GDF15, DAPK2, AURKA, PLK4, PBX1, MAGEA12, IRF9, CDCA2, E2F2, IRF1, APP, ASCL1, ZWILCH, MIF, CD1A, TLR3, IL6R, RNFT2, IL9R, SERPINA1, ARHGAP11A, LMNB1, CCND1, CSF1R, HAVCR2, TNFRSF19, IL17B, IFNL1, BATF2, CXCL13, MLF1, FLI1, EIF2AK2, GZMM, ABHD1, CXCL2, ITGAX, HES1, CCT5, TK1, TAGLN, ULBP1, TACSTD2, TGFBI, SV2A, M6PR, MICA, HMBS, PTGER3, AHR, NOTCH1, TNFRSF17, ITGA2, MLANA, LST1, SLAMF8, PAGE1, PAX5, KRT19, STOX2, TNFRSF9, COL1A1, THBS1, AXL, CTLA4, FOXG1, TNFRSF10D, KREMEN1, CEBPB, SPI1, DGAT2, CHRM2, FBLN1, IL3, GBP1, CENPH, ANAPC1, IFIT1, NRP1, CDH1, ENTPD1, RNF4, STAT5B, ID3, IL22RA1, CD180, CDKN1B, ITK, PDLIM1, AURKB, IL17F, THAP11, FN1, ADORA2B, VWDE, NGFR, IL11, KLRK1, PDHA1, SVIL, LILRA4, RUNX1, MERTK, RMI2, KLRB1, VCAM1, MAGEA1, IRF8, NEFL, XAGE2, CD19, MYH10, ARHGEF26, CD58, IL4R, TLR9, HPN, PFKFB4, ADAM17, CD38, TAL1, BMI1, CA4, CNNM1, AS3MT, SACK1B, ITGB1, RAD51AP1, TNFRSF1A, IKZF2, FAS, MAPK11, SYT17, PTGS2, CREBBP, WDR76, SLC25A3, MAGEC1, CAMP, PGF, NFKB1, CASP8, SPINK1, CTSS, MECOM, MAPK14, CCL14, NUDT1, ARG1, KDR, PRC1, MYO1B, TEK, SUZ12, CKLF, IFI16, CD84, AKT1, ZBTB46, GPR19, IL13RA2, CXCL16, DNAH14, IL26, ITGB3, CCL24, ITGB4, RPS7, DEFB1, EXO1, RB1, IRF7, IKBKB, IL2RA, HMOX1, CD163, CLEC6A, IL1RN, LAMP3, JAK2, CDKN1A, BCL2, KCNK5, BTLA, XAGE3, CENPL, CDKN3, S100B, CHDH, PLEKHG6, SPC24, PTK7, NT5E, CD83, EEF2, FLVCR1, IRF5, USP9Y, IL10RB, IL34, SELPLG, PKMYT1, CD24, KLHDC9, PDLIM3, FPR2, HEY1, THY1, A2M, LY96, TRAF2, CD1C, TFRC, GLB1L2, TBK1, MS4A1, FUT4, DHX40, ERBB3, FABP4, SERINC2, JAKMIP3, NCR3, IL1A, SOCS5, CCNA2, CCL28, HPDL, FOXP3, IL18BP, LY86, KIR2DL3, ARHGDIB, SERPINB2, DST, LAMP1, IL23R, IL1B, NLRC5, MAP2K7, IDH1, KRT7, DAPL1, PTEN, RPS6, CCL15, TGFBR1, ABL2, OSM, SYCP1, TNFSF9, LIMA1, LAMC3, POLQ, FMO5, CPE, WNK2, SOX9, CD33, LGALS3, MKI67, EGFR, IL17RB, IFI27, CLEC9A, TWIST2, CKAP2L, TNFSF13B, SAMHD1, FOXM1, FOXO1, ADCY1, PPARG, MOB3A, TLR4, CYBB, CENPW, CDC25A, COCH, ASRGL1, FICD, IL3RA, IFIH1, CDH5, PML, ITGA3, TNFRSF25, TICAM1, ETS1, CDK6, ITGB2, CXCR1, CALML3, FGFR3, SCG3, STAT4, CMKLR1, HEXIM2, HLF, IL19, TNFSF8, IFNB1, RUNX3, KIR2DS4, MICB, NOD1, TNFRSF11A, CD3E, SPANXN3, RRM2, TGIF2, CHGA, REL, CYLD, PMEL, BST2, CCL23, ERCC6L, ITGA6, JAK3, SKAP2, TTK, TESC, ITGA1, GCK, CLCA2, PATZ1, MX1, TAP1, TRAP1, SSX1, NKX2-1, TIGIT, SPTLC3, MAP2K6, PPIA, TNFSF18, NOTCH3, IL17D, KCNA1, HK2, CASP3, GZMB, TUBB, SP100, TXLNA, KSR2, CTBP1, ASF1B, CLEC4A, TLR1, CENPF, TGFB2, EZH2, LYZ, SOX2, BORA, SPIB, FAM111B, RIGI, UPK3A, PRG2, ITGB7, JCHAIN, POU2F2, TRAF3, IL4, PTPRC, VEGFC, TNFSF14, PSRC1, TLR5, EBF4, PPBP, PDGFRB, PRF1, CXCL12, ATM, NKG7, DTL, DLAT, CR2, CNTLN, SDHA, LIF, MYC, MTOR, MPPED1, ECT2, MNDA, B3GAT1, TNFSF10, KIR3DL1, MARCO, TNFRSF4, NUP107, IRGM, CD79B, IL7R, CLEC4C, MYO5C, IFI35, TAP2, S100A9, GPI, HMMR, DLX6, IFI44L, CD47, CORO1A, HSPA1A, APOE, CAV1, BCL2L1, CD74, CXCL3, DMBT1, EYS, BCL2L11, IFITM2, FGD6, TYMS, TP63, BLK, CCL7, FANCD2, HCAR1, CARD11, ACTG2, CD52, CSF2RA, HEYL, KIF2C, ENO1, PLAUR, MMP2, TRIP13, CCL22, IL15, CXCL10, BRIP1, ICOSLG, RPSA, MAB21L2, ERBB2, RORC, RAD54L, CD3D, TNFRSF1B, TCL1A, RPS19, ESYT2, IL25, SNAI1, CHUK, EWSR1, PIK3CG, TBX21, EHD2, HDC, RNF149, GZMA, CCL21, C3AR1, TXNIP, RRM1, CLDN3, KLRG1, NFKB2, TRABD2A, SMPDL3B, TIRAP, FOXJ1, TLR2, LOXL2, ANKRD30A, XCL1, CCR3, MADCAM1, MYBL2, HMGB1, CD48, PPARD, HGF, MSH5, CTSH, CCR2, CCL19, IDH2, STAT6, MAP3K5, KHDRBS2, CBLB, TWIST1, ZIC5, AXIN1, PLK1, GZMK, COL3A1, FANCA, PRDM1, RHOG, ICAM2, CDC45, LAIR2, SMAD2, TNFRSF14, GATA3, TREM2, KLRF1, APC2, CTRC, BCL10, POU2AF1, KIFC1, HJURP, GBP5, PSMD7, CD72, TDO2, SLAMF7, MS4A4A, ASPM, CXCR3, IL23A, CD3G, ABCC2, CRMP1, IL5RA, CD86, IFI6, TNFRSF8, MAPKAPK2, STAT5A, FYB1, KIT, CCL5, KIF20A, CCND3, NUF2, HELLS, IL1RAP, NEIL3, NOD2, PTGER4, LTB, ORC6, PMCH, SLFN11, NCAPH, FAM222A, CGREF1, TRIM29, SLAMF1, PTPN6, ZNF205, BLNK, HSD11B1, IGF2R, CD4, EP300, MTNAP1, MAP4, CD27, MSH6, NFATC3, MT2A, PLA2G6, MCM10, WDHD1, TRAF6, FCER2, NDC1, SPANXN5, E2F7, CXCL1, TNF, FOLH1, IFNAR2, OAZ1, F13A1, RNASEH2A, ESCO2, NCR3LG1, PDCD1LG2, HORMAD1, TNFRSF12A, CLSPN, IKZF4, IL13RA1, TLR6, ZNF74, HEY2, FXYD5, LCK, C1orf56, MME, IFNGR1, STAT2, NRL, IL18R1, FASLG, LAPTM5, COL1A2, RELA, EBI3, NLRP3, MMP12, FLT3, LILRB2, IRAK1, OAS2, SNAI2, ATG7, KIF4A, IMPG2, TCF7, VTCN1, EMP1, IGSF6, CASP4, RGS20, C5, IL32, SPC25, IL17A, CD2, EGR1, HMGCS2, ICOS, GADD45GIP1, PDP1, HSP90B1, SOD1, PRKCE, TNFSF4, UNC5D, FADD, CD200, DBF4, CXCR4, ID2, CYP27A1, FOXP1, ALCAM, SIT1, CASP10, MAP4K1, RIPK2, IL7, SAMD12, CEP250, MAGEC2, RELB, LILRB1, SELL, SLC2A1, TAGAP, TGFBR2, PSMB8, ITLN2, CD40, TNFRSF10B, IFNG, KIR3DL2, LCP1, NFATC1, PSMB10, PTGDR2, ARHGAP11B, G6PD, POLR2A, CRP, C1QB, CES1, TAGLN3, YWHAZ, PTPN11, PYGL, CREB5, CDK4, SPDL1, UBE3A, PRDM6, KIF5C, MAGEA10, STK32A, SELE, PSMB5, NUSAP1, CD70, DPP4, CD34, CLEC2B
